Paper: PMC11288085
Gene lists read by software from the paper's tables and supplementary files (Rummagene). Names were converted to human gene symbols, whatever the organism studied; row order is not kept.

Column: 13287_2024_3791_MOESM3_ESM.xlsx-Table_S3-Unnamed_1
Genes (235): ABAT, ABHD10, ABHD14B, ACAP1, ACOT13, ACSL4, ACY1, ADH1A, ADH4, AFP, AGMAT, AKR1B15, AKR1C1, ALDH1A1, ALDH4A1, ANXA8, AP4S1, APOB, APOBEC3C, APOL2, ARG1, ARMC5, ATP6V0C, B2M, BAZ1A, BCR, BLMH, BST2, C10orf67, C19orf12, CASP1, CCT6B, CDC20B, CEP152, CHCHD2, CHD7, CMPK2, COL6A3, CPS1, CSGALNACT2, CYCS, CYP2W1, DCD, DCLK2, DCTD, DDX60, DNAH17, DNAH2, DNAJC19, DPP4, DSC3, DTX3L, ECI1, EPCAM, ERAP2, EXOG, F10, FABP1, FAP, FBP1, FTCD, FUZ, GAPDH, GATM, GBP1, GBP2, GBP4, GLMP, GLT8D2, GLUD1, GSTM4, H1-4, H2AC21, HDAC7, HELZ2, HES1, HFE, HIBCH, HLA-A, HLA-B, HLA-C, HLA-E, HMGCR, HMGCS2, HNRNPAB, HSD17B10, HSD17B2, ICAM1, IFI35, IFIT1, IFIT2, IFIT3, IFIT5, IFITM1, IRF9, ISG15, ISG20L2, KCNQ5, KIF13A, KRT10, KRT7, KRTCAP2, KTI12, L1CAM, LAMTOR3, LILRB5, LIMCH1, LPCAT1, LRRN4, LZTS2, MAOB, MAT1A, MCL1, MGST3, MICU3, MIF, MMP15, MSMO1, MTIF3, MTTP, MX1, MYL2, MYRF, NAA16, NACC1, NID2, NMI, NOL4, NPEPL1, NPM3, NTAN1, NUB1, NUCKS1, OAS3, OGFOD1, OPA3, OTC, PARP10, PARP14, PARP9, PC, PCBD1, PEDS1, PFN2, PLN, PNPO, POMP, PPIP5K1, PPP1R13L, PRCC, PSMA7, PSMB1, PSMB10, PSMB2, PSMB3, PSMB5, PSMB6, PSMB7, PSMF1, PTAR1, PTGIS, RAB43, RAF1, RALA, RBM47, RBMS3, RELB, RIGI, RIPK2, RNF114, RNF213, RPL29, RPL36AL, S100A16, SAMHD1, SCARB1, SEC22A, SERPINA1, SERPING1, SH3GL3, SIRT3, SLC2A3, SLC31A1, SLC35B1, SLC38A2, SLC39A7, SMC6, SMTNL2, SNRPE, SNX14, SP100, SPG11, SRPX2, STAT1, STEEP1, SULT1E1, SURF6, SYPL1, TAOK3, TAP1, TAP2, TAPBP, TFAP2D, THBS1, THY1, TIMP1, TLR3, TMSB10, TMSB4X, TNFAIP2, TNFAIP3, TPRN, TRAFD1, TRIM21, TRIM22, TSPAN31, TTC33, TUBA4A, TUBB, TUBB2A, TXNL4B, UBE2E1, UBE2L6, UBXN8, UFM1, UNC50, UNC93B1, UPP1, VAMP5, VIL1, VTN, WARS1, WDR19, ZDHHC5, ZFYVE1

Column: 13287_2024_3791_MOESM4_ESM.xlsx-Table_S4-Unnamed_1
Genes (116): ACAA1, ACOX1, ACSL4, ACTG2, AFP, AKR1C1, ALDH1A1, ALDH4A1, ALDOB, BST2, C10orf67, C3, CCDC80, CCN2, CDH6, CELF2, CHRM2, CLDN1, CLU, COL6A3, COQ8A, CPS1, CYP27A1, DPP4, DSC3, ECI1, ENTPD5, EPCAM, ERRFI1, F10, FABP1, FADS2, FAH, FAU, FBP1, GABARAPL2, GARIN5A, GATM, GBP1, GCA, GGH, GLUD1, GUSB, H1-4, HDAC7, HES1, HFE, HLA-E, HMGCS2, HSD17B2, IFIT1, IFIT3, IGSF3, ISG15, ITPR3, KRT1, KRT10, KRT5, KRT7, L1CAM, LRRN4, MARS2, MGP, MIMS2, MTG1, MX1, MYH6, MYOZ2, MYRF, NACC1, NDRG3, NID2, NPEPL1, NR4A3, NUCKS1, OAS3, OGFOD1, PC, PCBD1, POLE4, PRSS3, PSMA2, PSMA7, PSMB1, PSMB3, PSMB4, PSMB5, PSMB6, PTGIS, SCARB1, SERPINA1, SERPINA3, SLC2A3, SMTNL2, SNCA, SPDL1, SQOR, STAT1, SUOX, SURF6, SYNPO2L, TAP1, TAP2, TAPBP, TAX1BP1, TTC33, TUBA4A, UBE2L6, UNC45B, USP16, VAMP5, VSNL1, VTN, WDR19, XIRP1, ZNRD2
